Paper: PMC12151815
Source: Rummagene, which extracts columns of genes from supplementary tables. Genes are given as human symbols even where the study used another organism, and not in the table's order.

Column: DME-42-e70059-s001.docx-0-Gene
Genes (7): BAX, BCL2, CCL2, CD80, CXCL8, IL6, STAT1
